Paper: PMC10066348
Gene lists read by software from the paper's tables and supplementary files (Rummagene). Names were converted to human gene symbols, whatever the organism studied; row order is not kept.

Column: 41598_2023_Article_32397.nxml--Genes
Caption: The burden of likely pathogenic and pathogenic variants in our cohort was **2**  Pathogenic and likely pathogenic variants in the Slovenian population in 17 gynecologic cancer genesATMBARD1BRCA1BRCA2BRIP1CDH1CHEK2MLH1MSH2MSH6PALB2PMS2PTENRAD51CRAD51DSTK11TP53Sum
Genes (17): ATM BARD1 BRCA1 BRCA2 BRIP1 CDH1 CHEK2 MLH1 MSH2 MSH6 PALB2 PMS2 PTEN RAD51C RAD51D STK11 TP53

Column: 41598_2023_32397_MOESM1_ESM.docx-0-Gene
Caption: BRCA1, BRCA2, BRIP1, CDH1, CHEK2, MLH1, MSH2, MSH6, PALB2, PMS2, in RAD51C (Supplementary Table **S1**)  Supplementary Information
Genes (13): ATM BARD1 BRCA1 BRCA2 BRIP1 CDH1 CHEK2 MLH1 MSH2 MSH6 PALB2 PMS2 RAD51C
